Gene lists read by software from the paper's tables and supplementary files (Rummagene). Names were converted to human gene symbols, whatever the organism studied; row order is not kept.

Genes (15): ACTN4, CLTC, EEF2, EIF3A, ENO1, EPRS1, HSP90B1, IGF2BP3, LMNA, METTL3, MYH9, PYGB, SNRNP200, SPTAN1, VIM
Column: CTM2-14-e1658-s006.docx-0-Gene_Name

Paper: PMC11043093
